Paper: PMC8536904
Source: Rummagene, which extracts columns of genes from supplementary tables. Genes are given as human symbols even where the study used another organism, and not in the table's order.

Column: 11239_2021_Article_2583.nxml--Markers
Caption: COVID-19 (54 ± 12 pg/ml, 45 ± 5 pg/ml, 2000 ± 500 pg/ml and **3**)  Markers correlations in the moderate COVID groupIL-6TNF-αTFVWFTFPIDDTATFIBβ-TGPF4P-selectin
Genes (8): VWF, TAT, PF4, SELP, IL6, TF, FBL, TFPI
